Paper: PMC3514335
Gene lists read by software from the paper's tables and supplementary files (Rummagene). Names were converted to human gene symbols, whatever the organism studied; row order is not kept.

Column: 1742-6405-9-16.nxml--Gene
Caption: Autophagy can be conceptualized as a three-stage process (Figure **1**)  Major human autophagy-related genes and their functionsATG1FIP200ATG101ATG18VPS34VPS15ATG6VPS38KIAA0226ATG16ATG8GATE16
Genes (21): AMBRA1, ATG10, ATG101, ATG12, ATG13, ATG14, ATG16L1, ATG3, ATG5, ATG7, BECN1, GABARAP, GABARAPL2, MAP1LC3B, PIK3C3, PIK3R4, RB1CC1, RPTOR, TFEB, ULK1, UVRAG

Column: 1742-6405-9-16.nxml--Alternate_name
Caption: Autophagy can be conceptualized as a three-stage process (Figure **1**)  Major human autophagy-related genes and their functionsATG1FIP200ATG101ATG18VPS34VPS15ATG6VPS38KIAA0226ATG16ATG8GATE16
Genes (10): ATG101, BECN1, GABARAPL2, PIK3C3, PIK3R4, RB1CC1, RUBCN, ULK1, UVRAG, WIPI1
